Paper: PMC5131182 (part 1 of 2)
Source: Rummagene, which extracts columns of genes from supplementary tables. Genes are given as human symbols even where the study used another organism, and not in the table's order.

Column: NIHMS830741-supplement-Sup_File1.xlsx-GO_0002521_Leukocyte_Differen-GO_0002521_Leukocyte_Differentiation
Caption: table describing the GO terms used and the lists of genes is provided in **Supplemental File 1**
Genes (187): CEBPA, CR2, POLM, LCK, IFNA16, IFNA21, HDAC9, SOX4, TUSC2, PIR, ATP11C, CHUK, IL2, FZD9, CDC42, IFNA6, PLCL2, JAGN1, IFNA17, IL25, BLNK, ONECUT1, TGFB1, SEMA4A, IL31RA, ADA, TSHR, FOXP1, GATA1, ITGA4, EIF2AK1, PDE1B, BCL11A, PTPRC, NFAM1, LY6D, JAK3, IFNB1, GIMAP1, IFNA7, PRKDC, SPI1, KLF6, BAX, TPD52, IFNK, MMP9, ITFG2, TNFRSF11A, PIK3R1, IL11, NTRK1, LGALS8, BMP4, BCL2, GAB3, IL15, ITPKB, CD79A, PARP1, ZBTB1, TYRO3, MYH9, TXK, CEBPG, LEF1, CEBPE, TCF3, BCL6, THOC5, PDE2A, CHD7, IFNA4, CITED2, PIK3CD, LGALS1, IFNA13, EPHA2, CLCF1, CTNNB1, PTPN22, RUNX2, TSPAN2, ZNF683, MYB, LYL1, VCAM1, IFNW1, PSEN2, PLA2G2D, ITK, GIMAP5, POU2F2, FARP2, CD24, FOXN1, DCAF1, PLCG2, RBPJ, ITGAM, ATM, NHEJ1, LRRC8A, ADAM17, RAG1, BLK, TNFSF11, SRF, CBFB, ABL1, JUN, GATA3, SNX10, HHEX, PATZ1, EGR1, IKZF1, DCLRE1C, ITGB1, CD40LG, JAG2, PPARG, IL7R, TAL1, BCL3, MT1G, CMTM7, IFNE, IL4, IFNA5, STAT5B, PTK2B, CSF1, PTPN2, IFNA1, TBX21, SP3, TP53, RAG2, HDAC5, AICDA, NFATC3, FNIP1, ZAP70, MSH2, FUT7, PREX1, HECTD1, NCOR1, FOXP3, ID2, CD4, IL10, CSF1R, RHOH, IFNA14, EOMES, VEGFA, IREB2, POU1F1, CD3D, CASP8, PKNOX1, NKX2-3, PPP3CB, AXL, IFI16, IFNG, MED1, HDAC4, STAT6, KIT, GAB2, FLT3, FLT3LG, IFNA8, L3MBTL3, ZFPM1, MALT1, RRAS, BAK1, IL7, PSEN1, MERTK, STAT5A, GPR183, IFNA10

Column: NIHMS830741-supplement-Sup_File1.xlsx-GO_0045321_Leukocyte_Activation-GO_0045321_Leukocyte_Activation
Caption: table describing the GO terms used and the lists of genes is provided in **Supplemental File 1**
Genes (409): CD8B, ITPKB, TPD52, ZBTB32, VAMP7, CCL19, IMPDH2, SMAD3, BCL6, RNF8, ZFP36L2, GLI3, POU2F2, FCER1G, KIR3DS1, TXLNA, TUSC2, IFNA13, RNF168, CXCL12, IL18, WNT1, TP53, NKAP, GAPT, S100A12, CD3D, CXCR2, CMTM7, CASP8, HLA-DMA, CD28, TGFBR2, TLR7, IMPDH1, SATB1, IFNA10, CYP26B1, CD276, TNFRSF4, LCP2, P2RX7, CXADR, MICA, ZFP36L1, SOX4, CXCR5, LYN, HYAL2, IL18R1, JAG2, BTK, TREML2, ZFPM1, MERTK, KLF6, LGALS8, ZAP70, HPRT1, SRF, IFNA14, JUN, HHEX, SNCA, PREX1, BATF3, TCF3, BST2, B2M, BLK, CD93, UBD, EBI3, CR2, SLAMF7, RUNX2, IRF4, SLC7A2, SPACA3, PSEN2, CD7, MYB, PLA2G2D, IL4, NCR1, ERCC1, MYO1F, EDN1, HSPD1, MT1G, CSF2, CBFB, DLG1, SBNO2, PKNOX1, LILRB1, FLT3, STXBP3, NCK2, PSMB10, TICAM1, JMJD6, PLA2G3, ITGAM, DPP4, HELLS, BATF, RAG2, STX11, MILR1, IFNAR1, STAT5A, CD8A, BRAF, NLRC3, ITGA4, IL23A, IL6, PTPN22, ANXA1, IL21R, ADA, ADAM9, BAX, SPI1, FZD5, UNC13D, TBK1, PRKCD, IL11, MALT1, CD40LG, MRGPRX2, IFNA4, EPHB1, PTGER4, SNX27, TGFB1, ANXA3, LEF1, HDAC4, MLH1, EGR1, IL15, CD3G, SNAP23, GIMAP1, DHRS2, APBB1IP, VAV1, NFATC3, ZNF683, CPLX2, BCL2, CEBPG, POLM, RBPJ, CD180, TNFSF9, CTNNB1, KIF13B, BATF2, GATA3, FZD7, ITFG2, RC3H1, IKZF1, PRF1, TYROBP, IKZF3, HECTD1, MICB, CHRNB2, THEMIS, FLT3LG, CD40, PPP3CA, CD1C, PIK3CD, AZI2, ULBP3, IFNG, F2RL1, BTN3A1, CSF1, RPS6, MPZL2, EXOSC3, FKBP1B, FYN, ID2, HDAC9, SELPLG, CRTC3, PATZ1, KMT2E, DCAF1, IL10, IFNB1, BAK1, MEF2C, RAG1, CD74, CCR7, CD1D, PPP3CB, CDK6, HSH2D, BANK1, SLAMF1, CXCR4, HMGB1, PTPRC, CCL5, PRLR, NTRK1, NHEJ1, SWAP70, BCL11B, CXCL8, RSAD2, BCL11A, DOCK8, CD3E, INS, ADAM17, RELB, RPL22, IFNA6, LCK, SH2D1B, SP3, ABL1, IFNA17, GATA2, CARD11, MYH9, LY6D, MSH2, IFNA5, RC3H2, AXL, IL7, STAT5B, EXOSC6, LAX1, CLEC7A, DCLRE1C, PRKCB, RIPK2, ICAM1, TSHR, TCF7, FADD, FOXN1, RASGRP1, IFNE, NDRG1, ZBTB1, CLU, CX3CR1, IL2, JAML, FUT7, WAS, SKAP2, STK11, DOCK2, AIF1, WNT4, IFNA8, IFNW1, ITGAL, GIMAP5, ATP11C, ACKR2, CCL21, FAS, TXK, PTPN2, PI4K2A, IRF1, BCL3, PSEN1, MSH6, CD24, APC, NCSTN, NFAM1, PYCARD, MINK1, FZD8, CD79A, TLR8, NBN, LBP, EOMES, RAB27A, IFNA1, LGALS1, GPR183, AZU1, CX3CL1, S100A13, MS4A1, CLCF1, CD80, KLRF2, PRG3, SPN, TBX21, RHOH, FZD9, ITGAD, LIG4, ELF4, TRAF6, MAFB, ULBP1, CHGA, FKBP1A, IL13, TOLLIP, LAT, PRKDC, ZNF3, TNFSF14, CCL3, LTBR, CBLB, SLC11A1, CHD7, CD86, LAT2, JAK3, PRKCE, ITK, CCND3, IFNA16, EXO1, SLA2, NCOR1, TLR4, DNAJA3, ULBP2, ONECUT1, SYK, SEMA4A, CD48, LRRC8A, NCK1, IFNK, CD4, CEBPB, DDOST, TNFSF4, STXBP2, ADAM10, ITGB1, POU1F1, FOXP1, CTPS1, RIPK3, HLA-E, ICOSLG, NKX2-3, KLRK1, PLCG2, CD2, SHH, TLR1, PIK3R1, ATP7A, PIK3CG, IFNA21, PAX1, VCAM1, BLM, TNFSF18, IL7R, BLNK, DCSTAMP, AICDA, CHRNA4, IFNA7, RORA, TNFSF8, IL12B, STAT6, RORC, CD151, ABL2, IGBP1, FNIP1, PLCL2, ATM, STOML2, VAMP2, NEDD4, CAMK4, TYRO3, LYL1, HDAC5, EDN2, PTK2B, FOXP3, LCP1, KIT, AKAP17A

Column: NIHMS830741-supplement-Sup_File1.xlsx-GO_0002250_Adap_Immune_Responce-GO_0002250_Adaptive_Immune_Response
Caption: table describing the GO terms used and the lists of genes is provided in **Supplemental File 1**
Genes (151): CLU, GNL1, C5, IFNA16, RELB, KLHL6, TEC, IFNE, CD74, CD8A, RFTN1, C1RL, HSPD1, NEDD4, HLA-DQB1, C7, TLR6, RIPK2, EXOSC3, JAM3, MSH2, BTN3A3, IFNA4, CD46, SERPING1, IFNB1, EBI3, CTSL, GAPT, C4BPB, IL4, IFNA21, CRLF2, TRAF6, C3, C1S, ERCC1, IFNA5, C8A, RNF168, CR2, EXO1, ADAM17, IFNG, RAG1, MLH1, MASP2, MBL2, EMP2, AICDA, IFNA17, IFNA14, IFNA7, IRF4, BCL6, MEF2C, IFNA6, MICB, C1R, MSH6, ZAP70, STAT6, LEF1, CRP, BTN3A2, DLG1, SLC11A1, CFI, TNFRSF11A, BCL3, C4B_2, C1QA, IFNA10, IFNA13, C1QB, MYO1G, ICAM1, CD27, TGFB1, IL18BP, JCHAIN, BTK, TLR8, BMX, C8G, RAB27A, CD55, CTSH, JAG1, PIK3CG, NBN, C4B, C2, TXK, UNC13D, IL18, XRCC4, HLA-DRB1, FOXP3, RORC, LIG4, IL12B, CXCL13, ITK, IRF7, IFNK, TNFSF13, NFKB2, TLR4, RORA, INPP5D, RAET1E, STX11, C8B, CD40LG, IFNA1, BCL10, EXOSC6, FCER1G, C6, MICA, SEMA4A, CR1, PRKCD, C4BPA, SLA2, TNFRSF21, PIK3CD, ZP3, C4A, C1QBP, NOD2, LYST, CTSS, HLA-DMA, GATA3, RNF8, IFNW1, GCNT3, FAS, IL18R1, MYD88, BATF, C9, IL6, SYK, POU2F2, SWAP70, IFNA8, C1QC, CTSC

Column: NIHMS830741-supplement-Sup_File1.xlsx-GO_0006979_Resp_to_Oxidat_Stres-GO_0006979_Response_to_Oxidative_Stress_Human
Caption: table describing the GO terms used and the lists of genes is provided in **Supplemental File 1**
Genes (316): HBA2, P4HB, STK26, SOD1, ETFDH, NQO1, RGS14, NR4A3, GPX2, PRKN, FOXO3, HYAL1, FGF8, CRYAB, AXL, GLRX2, TRAF2, STX4, MBL2, MSRB3, MAP2K1, MTF1, ATOX1, SFTPC, VRK2, PPARGC1A, PRDX1, NR4A2, KLF2, PSEN1, KDM6B, SIRT1, GNAO1, STAR, HTRA2, DDIAS, CHUK, ATRN, PRDX2, SNCA, MGMT, CRYGD, DGKK, OLR1, IL6, SLC7A11, STX2, FXN, RELA, SCARA3, SLC23A2, TXN2, CDK2, PTGS1, MGST1, CA3, APOD, RCAN2, GPX3, PON2, ERCC6, IPCEF1, TRPA1, NFE2L2, IL18BP, ABCC2, JAK2, LONP1, SLC11A2, ERO1A, LIG1, SETX, XBP1, ERCC8, VNN1, ROMO1, KLF4, BTK, SRC, ATP7A, SLC25A24, FOXO1, CD36, FKBP1B, MPO, TRPC6, STK25, SRXN1, PPP1R15B, APTX, CLN8, PRKCD, DHRS2, ARNT, TRPM2, NEIL1, MT3, SOD2, HBB, PRDX3, GPX8, TOR1A, GATM, STAT1, TRA2B, SOD3, CASP3, TNFAIP3, ZNF580, TP53, PRKD1, OGG1, PTK2B, ANKRD2, FER, PDCD10, PNPT1, KPNA4, SCGB1A1, GPX6, PPIF, ATF4, PARP1, ALS2, BAD, AQP8, NDUFA12, EZH2, FANCC, DUSP1, PCGF2, PSMB5, NUDT1, CHRNA4, HP, NDUFA6, TMEM161A, DPEP1, PLA2R1, GPX1, NDUFB4, CD38, EDN1, ADA, BMAL1, PKD2, MDM2, PPARGC1B, PPP2CB, PRDX6, XPA, ERCC3, ERCC2, GJB2, FOS, GSR, COL1A1, TXN, DUOX2, ANGPTL7, COQ7, DIABLO, PSIP1, PXN, CHCHD4, MMP14, GSS, ABL1, GPX7, APP, WRN, UACA, CAT, CPEB2, HDAC6, NET1, PXDN, PAX2, SPHK1, CCL19, PDK2, PLEKHA1, MAPK8, HMOX2, MSRB1, NDUFS2, HMOX1, TPM1, MMP3, APOE, SDC1, PML, AKR1C3, GPX4, CYGB, CYCS, AKT1, APOA4, NGF, OXR1, RNF7, SLC8A1, TP53INP1, MB, ERCC1, HAO1, ADNP2, PNKP, PARK7, MELK, HYAL2, OSER1, AGAP3, CCR7, PRKAA1, LRRK2, SGK2, EGLN1, DUOX1, OXSR1, HSPA1B, DHCR24, CHD6, CST3, ARG1, IDH1, SIRT2, KRT1, GCLM, PDLIM1, AREG, STC2, CYP1B1, ADPRS, BNIP3, CYP11A1, GAB1, MPV17, ETS1, VKORC1L1, ADAM9, WNT16, HBA1, SELENOP, PDK1, LPO, RBM11, LIAS, UCP3, AIF1, RRM2B, ETV5, UCN, CYP2E1, EPAS1, ZNF277, MAP3K5, RCAN1, PYCR1, EGFR, BAK1, EPX, G6PD, PINK1, FABP1, ANXA1, PLK3, PTPRK, GPX5, ARL6IP5, PRDX5, ECT2, LCK, TXNIP, RHOB, PRODH, TPO, FOSL1, HNF1A, MAPK7, PRNP, TXNRD1, STAT6, ALDH3B1, NDUFS8, MICB, TAT, ZNF622, MSRB2, GSTP1, UCP2, NAPRT, MSRA, NFKB1, THBS1, PTGS2, CCS, PXDNL, BCL2, APEX1, HIF1A, HSPA1A, PDGFRB, GCLC, CDK1, ADIPOQ, JUN, NFE2L1, AQP1, TACR1, PTPRN, S100A7, PRKRA, STK24, SIN3A, SELENOS

Column: NIHMS830741-supplement-Sup_File1.xlsx-GO_0040029_Reg_Gene_Expr_Epigen-GO_0040029_Regulation_of_gene_expression_epigenetic
Caption: table describing the GO terms used and the lists of genes is provided in **Supplemental File 1**
Genes (232): MTA1, KMT2B, H3C15, UBTF, BAHD1, CTCFL, EHMT1, CELF1, SMARCA5, PRMT7, TRDMT1, RBBP4, ARID1B, TDRD12, SPI1, TRMT11, SLC50A1, H4C11, BRCA1, HEMK1, MBD2, AJUBA, H4C14, GTF2H3, APOBEC2, FTO, SIRT4, GTF2H1, POLR1G, POLR2K, SNIP1, PHF1, APOBEC1, APOBEC3F, SAP18, CLP1, POLR2L, ALKBH3, POLR1H, EED, PHF2, MGMT, H3C3, AGO4, H4C15, BAHCC1, TDG, H3C14, ERCC3, ATF7IP, H4C9, TRIM71, MBD3, IGF2, H4C8, H4C4, TDRD5, POLR2E, CNOT6, HDAC5, SMAD1, KLF2, H3C13, SIRT1, TDRD9, FOS, RBM3, ARID4A, H3C2, APOBEC3C, H3C11, KMT2A, PICK1, APOBEC3A, RRP8, CNOT8, MOV10, JARID2, PIWIL4, SMAD3, WTIP, PHF8, TAF1D, UHRF1, DIRAS3, HDAC4, APEX1, HAT1, SAP130, SIRT5, POLR2H, H3C7, DROSHA, HDAC2, GLMN, UBE2B, TNRC6C, MTF2, LIN28A, GTF2H2, TDRD1, TAF1C, CTCF, BAZ2A, TUT4, SIRT2, POLR2F, PIWIL2, ADAR, H4C5, TDRKH, AGO3, SRRT, MAEL, TNRC6B, SMARCD1, PHF19, TAF1B, EXOSC10, SAP30L, ALKBH2, H4C6, H3C1, SMAD2, AGO1, MTA2, ATRX, ASF1A, KDM1B, CCNH, PRDM14, AGO2, EIF1, DNMT3A, MACROH2A2, POLR1F, POLR1E, CDK7, H3C6, PADI2, DNMT3B, AEBP2, HDAC6, FKBP6, ALKBH1, IFI16, H4C1, GTF2H4, MECP2, H4C3, DICER1, UPF1, MTRR, H4C16, DNMT3L, UBR2, ARID1A, AICDA, SAP30, GSK3B, LIN28B, SUDS3, EHMT2, TET2, CREBZF, ARID4B, H4C13, GNAS, TBP, TRIM28, WBP2, RBBP7, DMAP1, GATAD2A, ZFP36, ERCC2, PLD6, H3-3A, POLR1A, SIN3A, POLR1C, EZH2, TNRC6A, SMARCA4, SMCHD1, DNMT1, H3C4, H3C12, RBM4, H4C2, SUZ12, PRKRA, TET1, KCNQ1, TNRC18, CNOT7, TNP1, CNOT1, LIMD1, TFAP2C, EPC1, HMGA1, H3C10, MACROH2A1, H3-3B, KMT2D, TAF1A, SAP30BP, SUV39H1, TARBP2, DPPA3, KMT2E, BAZ1B, H3C8, H4C12, TRIM27, ZFP57, HELLS, TET3, POLR1B, TTF1, TERT, MNAT1, ASZ1, CHEK1, POLR1D, DOT1L, ZNF335, GPX1, HDAC1, RLIM, DGCR8

Column: NIHMS830741-supplement-Sup_File1.xlsx-GO_0050900_Leukocyte_Migration-GO_0050900_Leukocyte_Migration
Caption: table describing the GO terms used and the lists of genes is provided in **Supplemental File 1**
Genes (119): ITGB1, CD48, SLC7A9, BSG, PIK3CA, MYH9, ITGA5, ELANE, SIRPA, LYN, FYN, SHC1, SLC7A7, PIK3R2, GLG1, PDE4B, SLC3A2, ICAM1, OLR1, SPN, CD47, CEACAM8, ATP1B2, KRAS, PDE4D, SELPLG, ROCK1, ITGAM, SLC16A1, GAS6, ITGB7, ITGAL, LCK, TREM1, SLC16A8, ANGPT2, FCER1G, NRAS, INPP5D, CXADR, COL1A2, APOB, SELP, PROS1, PLCG1, CD2, ITGA6, FN1, L1CAM, JAML, PIK3CB, FOXJ1, SLC7A10, SELE, MSN, CD177, SLC7A11, F11R, PPIL2, MAG, PROC, YES1, TNF, F2, MMP9, SIRPG, SELL, GRB14, PROCR, JAM2, TEK, GRB2, PTPN6, NKX2-3, ANGPT1, CD84, SLC7A5, F2RL1, GRB7, SLC7A6, PODXL, DOK2, CD34, COL1A1, ITGB2, PPIA, ANGPT4, THBD, CD44, JAM3, HRAS, ITGAX, ATP1B1, SOS1, ITGA3, ATP1B3, ITGA4, DBH, CEACAM6, CAV1, CEACAM1, IL1B, MMP1, CD58, ESAM, ITGAV, SRC, B4GALT1, SLC16A3, CD244, CCL25, MADCAM1, PIK3R1, GP6, PTPN11, AIMP1, ITGB3, SLC7A8, MERTK

Column: NIHMS830741-supplement-Sup_File1.xlsx-GO_0045087_Innate_Immune_Respon-GO_0002376_Innate_Immune_Response
Caption: table describing the GO terms used and the lists of genes is provided in **Supplemental File 1**
Genes (679): STYK1, PHLPP1, APOBEC3H, TLR8, MDM2, S100A9, ARHGEF2, DEFB125, PRKDC, LY96, PRKACA, NLRX1, ACTR3, KLRG1, MAPK3, XRCC5, NCR2, DEFA1B, TRIM26, TLR1, TICAM1, DDX60, ELMO2, ITPR2, FGF23, ELMO1, TLR10, CSK, PRKACB, ATG5, PDE1A, SERPING1, TLR4, IFNA5, CLU, IFNA13, MLST8, AGO1, CFL1, PELI1, IRF7, CFH, MAPK11, CLEC10A, S100B, C6, CFI, AKIRIN2, MAPK10, PAK1, CASP9, TNK1, TRIM14, DEFB115, IRAK1, DEFB132, PCBP2, TRIL, PRKCQ, FER, ERBB3, CLEC4M, ARPC1A, C1RL, MIF, C4BPA, CD28, SRPK2, POLR3GL, ZC3HAV1, GPER1, DEFB108B, KLRK1, AGO3, CYFIP2, POLR3D, MAPKAP1, IFNA4, MAPK1, IL36R, MID2, MBL2, VAV3, JCHAIN, NAIP, BAIAP2, DDX3X, PPP3CA, TNRC6A, CTSK, TRIM28, RNF125, RASGRP1, APOBEC3D, DEFB121, KLRC2, JAK2, PIK3C3, POLR1C, DDOST, DUSP7, BCL2L1, TRAF3, S100A8, LCP2, CD19, PIK3R1, JAK3, DUSP4, PLD2, SAA1, AIM2, P2RX7, APP, DUSP3, MAP2K1, HLA-B, KIR2DS4, MASP1, POLR3G, ERBB4, DEFB106A, ZBP1, PLCG1, TIRAP, IFNW1, MS4A2, OTUD5, IL23A, ACTG1, DEFA3, PDGFA, DEFB128, GATA3, TIPE2, ADCY9, FCN3, ZBTB1, NFKB1, PIK3CD, IFNE, TRAF6, ATG9A, PTK6, ISG15, BMX, IL27, IL36A, LGALS3, FGF2, DEFB126, BCL10, PTPN11, GSK3A, DHX36, IL36G, TRIM13, UBB, CYBB, LCK, MSRB1, UBE2V1, FGF4, NCKAP1, ADCY3, KIR2DS2, TNFAIP3, SDHAF4, KL, CASP1, TRIM21, PDGFRB, POLR2F, UBE2L6, HSP90AA1, ADCY2, FGF16, PANX1, TREM2, FCER1G, UBE2D2, TKFC, FGF22, APOBEC3B, ACTB, XRCC6, AGER, DEFB106B, PIN1, KLRD1, KLB, MAPK7, MAPK9, FGFR3, MEF2C, AGO4, CTSS, DMBT1, IL1RAP, SPON2, PRKCG, FGF8, CTNNB1, SYK, POLR3B, IFNA16, CNPY3, IKBKB, DUSP6, TRIB3, CACTIN, SRMS, NRG2, C5, YES1, IFNA2, CAPZA1, POLR2E, WIPF1, ADCY6, PTX3, MAP4K2, TXN, FGB, GAB1, NLRP4, TANK, RNF135, LILRA5, CSF1, SIRT2, TRIM10, HRAS, CD55, MAPKAPK3, DEFB103B, CTSB, FYN, DEFB104B, ADARB1, APOBEC3G, RIPK3, MAVS, TAB1, GRAP2, ARPC3, KRAS, CLEC6A, EP300, MARCO, LY86, HLA-C, PRKAR1A, MEFV, MAP2K3, CAMK4, BCL2, C1S, RPS6KA1, TRAT1, ABL1, NFATC3, HCK, LAT2, CDC42, SIRPB1, CLEC5A, PSTPIP1, REL, TICAM2, CR1, IRS1, RAF1, TRIM56, CHID1, C2, WIPF2, IFNK, CFD, NFATC2, UBA52, CLEC4D, SHC1, CD300E, CLEC4A, MOV10, KIR3DS1, CFB, BRK1, NCK1, POLR1D, TRIM25, APOBEC3F, C1R, POLR3F, LGR4, MAPK8, SOS1, TRIM35, MAPKAPK2, IFNA17, TYK2, RPS6KA5, CCR6, TNK2, VAV2, DEFB135, PRKCA, FGFR4, STING1, WAS, TLR2, TLR9, SIGLEC14, MAP3K5, TRIM4, CCR2, LRRFIP1, FGF9, ART1, WASF2, CLEC7A, ERBB2, TNRC6B, APOBEC3C, FGF1, FES, HSP90AB1, TREML1, C4BPB, HLA-E, TREX1, MAP3K1, DEFB4A, PRKCD, CARD9, FGFR2, THEM4, ITK, NCF1, CD86, MST1R, FGF6, MYD88, DEFB119, IRAK4, FGF19, DDX41, DHX9, MX1, CR2, CDKN1B, CD4, POLR3H, EIF2AK2, PRKAR2B, YWHAB, PTEN, PIK3CG, UBA7, CD14, EGF, PDE1B, FCGR3A, NRG1, CFP, MALT1, PDGFRA, TREM1, ITGB2, C1QBP, FOXO1, ADCY4, PYCARD, ADCY1, FGF10, MAPK14, PYDC1, ECSIT, VNN1, C8B, NOD1, CORO1A, CRISP3, TRIM32, CASP10, DEFB129, MATK, PTK2B, MYO10, IKBKG, ATF2, ARPC2, CD3G, TLR5, CDKN1A, NRG4, SFTPD, ADAR, PRKACG, TSC2, PRKCE, GSK3B, PRKCSH, GRB2, DEFA6, MAP2K6, NCKIPSD, TAX1BP1, BST2, CREBBP, BPIFB3, SSC5D, RIPK2, C4A, OTULIN, CDK1, PAK2, TBKBP1, PADI4, CHUK, B2M, JUN, POLR3K, PGLYRP4, UBE2D3, MAP3K7, NR4A1, COLEC12, NRROS, C7, C8G, IRS2, POLR3A, ANKRD17, FGF5, KITLG, C1QB, NLRC5, ITCH, CD59, TRIM11, PPP1R14B, IFNA10, DEFB134, CD247, FGA, DAB2IP, DEFA5, S100A7, CALM1, TXNIP, GAB2, NFKB2, BPIFA1, BIRC3, PML, CYLD, PRKAR1B, JAK1, CD1D, ABI1, DEFB104A, C8A, MYH2, GZMM, ADCY8, PHLPP2, IL36RN, RPS27A, WASL, PDPK1, POLR3C, APOL1, DEFB124, DEFB131A, POLR2H, TRIM8, IFNA7, LAT, AXL, PPP3CB, PELI2, FBXO9, SRC, VTN, RAC1, TRIM62, KRT16, FGF20, MASP2, IRF3, FCGR1A, ADAM15, PDGFB, TEC, TAB3, BAD, CRK, ELK1, TBK1, PIK3CA, BLK, PLPP4, HERC5, TRIM31, APCS, MAP2K4, LIMK1, IRAK2, C9, CYBA, UBC, AGO2, WIPF3, CD180, ATG12, CD36, FOXO3, C4B, TRIM15, FGF18, PPP2R5D, DEFB116, IFNA14, CREB1, TLR6, CARD11, NFATC1, FCER1A, RICTOR, BTC, FGF7, UBE2D1, PPARG, CAPZA2, DOCK1, APOBEC3A, EGFR, FOXO4, BTK, LYN, ZAP70, MEF2A, AKT1S1, SIGLEC15, ATF1, MAP2K7, IKBKE, FCGR2A, DEFB103A, PIK3R2, IFNB1, FRK, MTOR, ARPC4, NCF2, TRIM27, NOD2, FGF17, SRPK1, TYROBP, LBP, LCN2, TNRC6C, PIK3CB, GRK2, CD46, RELA, NFKBIA, DHX58, FADD, DEFB4B, CRCP, NLRP1, LGMN, PPP3R1, FCN2, CD209, HSP90B1, EREG, DEFA4, TOLLIP, S100A12, C1QC, FGF3, UBE2N, CSF1R, CTSL, DEFB123, PGLYRP2, IFIT5, NLRP10, RIPK1, ITPR3, TLR3, HBEGF, CALM2, CLEC4C, F2RL1, PRSS3, UNC93B1, IFNA1, IPO7, POLR3E, FGFR1, PTK2, RNASE7, NLRP3, PROS1, HMGB1, CALM3, TRIM59, PDE1C, POLR2L, CASP8, ARPC5, PRKAR2A, DEFB1, TRAF2, FCN1, IFNA6, AKT1, IFIH1, C4B_2, ABL2, TAB2, SUGT1, MYO1C, RIGI, PRKD1, MR1, FRS2, CGAS, TRIM5, TLR7, STAT6, SARM1, DTX4, CD300LB, CD80, POLR2K, MRE11, ITPR1, ITGAM, PLA2G6, IL34, PGLYRP1, ACTR2, RPS6KA2, IL36B, IFI16, C3, IFNA21, DEFA1, PLCG2, DEFB127, VAV1, IRGM, DEFB118, ADCY7, FOS, NFKBIB, ADCY5, BIRC2, F12, RPS6KB2, PIK3R4, KIT, C1QA, RELB, RPS6KA3, NRAS, SIKE1, MAP2K2, NLRC4, FGR, PGLYRP3, IFNA8

Column: NIHMS830741-supplement-Sup_File1.xlsx-GO_0006954_Inflammatory_Respon-GO_0006954_Inflammatory_Response
Caption: table describing the GO terms used and the lists of genes is provided in **Supplemental File 1**
Genes (337): IL19, CNR2, GPR68, ECM1, CHST2, RPS6KA5, IL18, LYN, C4B, SMAD1, AGTR2, NAIP, SCN9A, PYCARD, RAC1, APOL3, NOD1, BDKRB2, F2RL1, SELP, AIMP1, TLR9, TLR10, NFATC4, CXCL6, CCL20, CCL11, STAB1, CELA1, SELE, CCL23, ELF3, TICAM2, GGT5, CALCA, ADORA2A, ACOD1, CYP4F11, SERPINA3, PARK7, PXK, LIPA, LY96, LAT, IL15, PIK3CG, IRGM, S100A12, CIITA, CCL18, IL24, CCR5, IRAK2, HYAL1, CCL21, IL25, SLC11A1, S1PR3, HYAL3, NOS2, CRLF2, KDM6B, IL36G, AFAP1L2, IL27, ADORA1, CCR7, PPBP, IL17D, NDST1, ALOX5, TUSC2, F11R, CXCR6, CDO1, UCN, IL17A, IL36A, CXCL8, CCR4, IL13, TRIL, CYBA, C4B_2, SPP1, GPER1, NFATC3, CEBPB, CAMK4, HNRNPA0, CCR2, CD40, NCR3, C3AR1, TNIP3, IL1A, PLA2G4B, BMP2, GAL, CARD18, PTGDR, LY86, CXCL5, NGF, TP73, LXN, CCL3L1, IDO1, PDPN, REL, TLR8, IL2RA, ATRN, HDAC9, HDAC4, CCL16, ZNF580, NFAM1, TNFRSF1B, CRH, CCL4, PTX3, IL17C, PTAFR, C5AR2, MEP1B, FPR2, CRP, CXCL13, PLAA, XCR1, CCL22, PLA2G4C, PARP4, DAB2IP, IL18RAP, CXCL10, JAK3, ALOX15, SDC1, OLR1, RELA, CXCL11, IKBKG, TSPAN2, IL17F, NFKBIZ, IL5, IL17RE, IL6, CCL2, SIGLEC1, BLNK, LTA4H, IL1RAP, TNIP1, SERPINA1, TIRAP, TNFAIP3, KRT16, ABCF1, EPHX2, LYZ, SEMA7A, IL26, ITCH, C5AR1, LY75, CCL7, CXCR4, NOX4, CCL25, MAPKAPK2, CD180, HRH1, CCR1, TNFSF4, AOC3, CHST4, TAC1, CHUK, BMP6, ACKR1, CXCL9, CD14, NTRK2, CCL4L1, IL37, THBS1, RARRES2, SCG2, AKT1, NFRKB, TLR7, NLRC4, CCL24, AIM2, TBXA2R, TLR1, AOAH, CXCR1, TNF, CXCL2, THEMIS2, TICAM1, ACKR2, MEFV, SYK, PLP1, CCL3, IL17B, CCL5, CCL8, IFI16, IL23A, VNN1, NFKBID, IL9, ITGAL, S100A9, IL20, BMPR1B, SCUBE1, P2RX7, ADAM8, TBK1, AGER, KCNJ10, CHST1, TNFRSF4, CCL3L3, FFAR3, TGFB1, CYSLTR1, ANXA1, IL22, LTB4R, MMP25, CCL26, CYBB, TPST1, CSF1, CLEC7A, PLA2G2D, C4A, NFKB2, HRH4, MIF, AOX1, ADGRE2, IFNA2, PRDX5, AXL, BCL6, CD40LG, IGFBP4, BDKRB1, AZU1, NOX1, CXCL1, HDAC5, PRKCQ, ADORA3, MAP2K3, H2BC1, C3, PF4V1, ITGB6, NMI, TLR3, TLR6, NLRP4, MS4A2, IL36R, IKBKB, LIAS, CHI3L1, CAMK1D, KNG1, IL10RB, RELB, SGMS1, PIK3CD, PF4, ORM1, TOLLIP, TLR2, CSF1R, CRHBP, IL34, TACR1, TNIP2, PSTPIP1, PTGS1, PRKD1, NRROS, F2R, CCRL2, PROK2, HCK, ITGB2, PLA2G2E, CXCR2, NFKB1, MECOM, MYD88, PRKCZ, TLR5, CCL13, CCL19, AIF1, RIPK2, NLRP3, NFE2L1, CXCL3, SPHK1, APOC3, RPS6KA4, IL23R, IL36B, CCR3, S100A8, NCF1, CXCR3, KLRG1, MGLL, TNFAIP6, PLGRKT, IL1B, KIT, CCL17, NFX1, FOS, C5, TNFRSF1A, PTGS2, IL10
